Gene lists read by software from the paper's tables and supplementary files (Rummagene). Names were converted to human gene symbols, whatever the organism studied; row order is not kept.

Genes (817): THOP1, SETD1A, PNN, SGTA, HNRNPM, LSR, RAD23B, C1orf226, EPS15L1, PRP4K, SACK1H, ERCC6L, RAB11FIP1, FXR2, NECTIN1, SYNRG, CCDC73, TGOLN2, CAMK2G, UBA1, HECTD1, ACSS2, PAXBP1, DHX9, CDK11B, NOB1, ABCF1, KMT2D, RPL18A, EIF4B, PRRC2A, PHKA2, TOP2A, NRDC, CLSPN, IRF2BP2, APC, SMARCA4, ZBTB21, TBC1D10B, INPPL1, ARHGAP17, MDC1, SYAP1, FOXK2, NUFIP2, FXR1, PTPN12, RCOR2, NSRP1, HSP90AA1, CPSF7, EMD, CTNNBL1, MCM9, SRP72, CTDP1, ATXN2L, LIMA1, SCAP, OSBP, REPIN1, CSRP1, BOD1L1, DUSP9, TRIO, HMGCS1, ADNP, PI4K2A, DSP, SLC16A1, RBMX, FAM120A, SIPA1L3, XRCC6, SLC4A2, BCL7C, TJP1, RFC1, MAP2K2, EIF3B, BCAR1, ARGLU1, RSL1D1, GTPBP1, SRSF9, DENR, PER1, TFAM, PKN1, LAD1, NELFE, YAP1, MAPRE1, SRSF11, STXBP5, EGFR, HSF1, GTF2F1, TRIP12, SPIN1, BRF2, NELFA, POLR3E, RMI1, INTS10, MARCKS, NUP93, RCOR1, WDR26, PRKAB1, SRSF2, MYO1C, KANSL1, PAK4, MAP1A, GTF2I, NUP98, HSPH1, MTDH, TANC2, NUMA1, PDE12, AHCTF1, PKP4, ERF, PTPN23, MATR3, DKC1, EIF2B4, NHERF1, GAPVD1, AHNAK, ZYX, DNAAF5, MPZL1, MSX2, SNTB2, NUP214, PPFIBP1, GBF1, PHKA1, PRDX3, LASP1, BCL9L, TPI1, MACF1, LRBA, RBM6, HSPD1, MTMR1, DIP2B, YTHDC1, NPM1, PALLD, TTYH3, RPRD1B, PRKAR2A, FANCE, CANX, DNAJB6, HID1, SCD, HELZ, AKAP1, SCAF8, NOL8, MCM2, POLR1G, SIN3A, RNF123, CLIP2, SUMO1, ZNF106, TRIM72, STIM1, RPL23A, SEC16A, CETN2, SMN1, ATXN1L, CHD4, KLHL22, VIRMA, HUWE1, EPS15, FMR1, SLTM, MAP4, STK10, CERT1, SP3, RALGAPA1, PLA2G4A, TJP3, STUB1, H1-4, RALBP1, PRRC2C, RAVER1, SPECC1, ITPRID2, STK3, YRDC, RAP1GAP2, SPIRE1, LRWD1, RPL7L1, UNG, EZH2, DIDO1, RPL22L1, RPS13, RAPH1, MAPK3, USP8, TSC2, PPFIA1, EIF4EBP1, THRAP3, PDS5B, SH3BP1, N4BP2, MYH14, PCBP2, FBRSL1, ATP5F1A, CEP43, MGA, ARID4B, ZNHIT6, NFATC2IP, ZC3H14, RPS20, SRRM2, PELP1, TRIP10, BPTF, ZMYND8, POLD3, PTPN1, RRAGC, KIF23, ARHGEF18, GNL1, HSP90B1, TOP1, PACSIN3, TP53BP1, PACS1, RPP38, ATN1, MTHFD1L, TRIM24, ATRX, BAZ1A, CEP131, MTA1, ARFGEF2, NIFK, PPP1R18, TBC1D5, SACK1G, VDAC2, SERBP1, MICAL1, DTX3L, INTS13, PGRMC1, RBM14, DNMT1, TTC4, MAPT, IRS1, DSG2, PKN2, SRSF1, DPYSL3, TNIK, ERRFI1, CCDC85C, ADD1, BRAF, SOS1, ARHGAP12, MKI67, SP100, G3BP2, PDS5A, U2SURP, MCM3AP, UBR4, TFIP11, VWA7, SART1, ACACA, KLC3, RANBP2, DOCK5, OSBPL3, PPIG, DVL3, ZNF638, PIK3R2, ARHGDIA, INF2, WDR3, CARMIL2, MYCBP, RPL13, MCMBP, BCLAF1, ADD3, SMG8, EEF1G, CBL, KIF5B, RBM15, TIMM8A, DYNC1LI1, SCAF11, TASOR2, ITSN2, CTTNBP2NL, SAFB, TOMM22, NAB2, ACIN1, SHTN1, WRAP53, GFPT1, NAP1L4, WDHD1, PPP2R5D, RPTOR, NHSL1, SAMD1, TFPT, TMEM245, ZBTB7A, SRRM1, KIAA0930, CXADR, RTN3, AKT1, EDC4, EBAG9, EIF4ENIF1, PRCC, TGIF1, ZNF853, PPP2R5A, RBM25, MAP7D1, FNBP4, HDAC4, TRIM25, ZMYM3, EPS8, TRAFD1, DBN1, PTMS, BAG6, RRP1B, CNOT12, U2AF2, CFAP97, RHBDD1, ZNF462, RND1, DDX54, MCM4, SNRNP70, CDAN1, BICD2, NHSL3, ALYREF, CAMSAP3, RBM12B, CHD2, EIF5B, DIS3L2, ATP6V0A2, CTU2, ARHGEF35, RERE, PRKRA, NOP2, CUEDC2, PPP4R2, USP10, DYRK1A, FOXK1, DNTTIP2, FTSJ1, CSTF3, SRCAP, EIF4G1, PANK2, LRRFIP2, LAMTOR1, PARVA, FYCO1, SOX9, BRD3, EPS8L2, HIRIP3, SKI, ANKZF1, BRD4, PHACTR4, IMPDH2, SP6, IRF2BPL, RSRC2, NEK9, MED13, AATF, MAPK14, SH2D3A, CHAMP1, NEURL4, PRKAR1A, SPINDOC, NCOA5, EEF2, DHX16, AKAP11, PLEC, KLC1, PHLDB1, TBC1D4, SKA3, SUFU, HAUS6, RPS6KA3, VGLL4, PGAM1, RNF169, RING1, ANLN, EIF2A, OGFR, REPS1, CFL2, DSN1, FNBP1L, EHBP1L1, MARK2, KMT2A, BCL10, ZNF592, BICRA, PHF2, DDX3X, ZC3H13, RPS3A, BAZ1B, RRP15, MPRIP, CARHSP1, FBXL19, MLXIP, R3HDM1, SMC5, EML4, PHF3, CEP170B, C1orf52, FEN1, ZRANB2, MIDEAS, RBBP6, RB1, OTUD4, DFFA, MAPK1IP1L, PPP6R3, SND1, TPR, STMN1, POGZ, PHRF1, NCOR2, ZFR, PSME2, LMNB2, MET, EEF1D, TJP2, DLGAP4, PNKP, R3HDM2, HSPB1, NSUN2, ZDHHC5, LIG1, EIF3H, DOCK7, PGRMC2, KNL1, UBE2O, NAF1, UBAP2L, WAC, TP53BP2, EIF4A3, SGPP1, NONO, GON4L, PDXDC1, JPT1, MIER1, FCHO2, VRK1, PTPRK, MRPS18B, MOV10, RPS14, RPS2, ZC3H11A, CD44, PFKFB3, SRPK1, ZNF687, AFF4, ARHGAP8, SRF, PAK1, PPP1R12A, LSM14A, MGRN1, GIGYF1, USP42, RREB1, TIMELESS, SRRT, RHBDF2, DDX47, PBRM1, NUCKS1, TJAP1, PSMD1, PAXX, DDX21, CCNE1, RETREG2, PARN, WDR75, BET1L, PHF6, ZFC3H1, TRIM28, RPL5, SPAG9, SLC4A1AP, RBM17, PTDSS2, RRP7A, CSE1L, PAK2, VDAC3, WDR62, TSEN2, SACK1F, TK1, TCF3, TMEM40, KLC4, PALM2AKAP2, ENOX2, SEC31A, RAMAC, NCKIPSD, NUP58, RAD18, NIBAN2, TRMT10C, ZNF655, PXN, ZC3HC1, EIF4G3, DENND4C, ARHGEF2, CLPX, IGF2BP2, NFIC, SPTBN1, ZPR1, BABAM1, CTTN, IFIH1, BRD1, TMPO, MTBP, ZNF316, HMGN1, NSFL1C, HS1BP3, PDLIM2, PLEKHG3, ATG9A, SYMPK, NUP107, MAPK1, SF3A1, C12orf43, EHD1, HNRNPA3, FKBP15, TPD52, GSS, KIF1C, MISP, PRKD2, HTATSF1, PSMD11, ARHGEF7, AKT1S1, PARP1, CPOX, GEMIN5, EPHA2, ARHGAP29, SCRIB, EPB41L2, KANK2, SSB, ARFGAP2, NOL3, YBX3, MTPAP, LARP1, GOLGA4, BAG3, PDZD8, FARP2, BRD2, RPS29, NCBP3, PHLDB2, CAMSAP1, PSIP1, HDGFL2, PUM2, PHLDA2, RRBP1, RPUSD2, RRM2, GIGYF2, TTC7A, INTS3, RPS11, MORC2, SMARCC2, RALY, SUPT16H, WDR44, USP7, CAD, THUMPD1, CTIF, WBP11, SMPD4, C2CD5, CAAP1, ZNF185, ANXA2, BUD13, AKAP8, KRT18, EIF2S2, HEATR6, DNPH1, RAP1GAP, MED13L, SH3BP5L, RANBP3, LRRC47, SSH3, TPX2, NIPBL, MSH6, GAPDH, LMNA, EIF3G, HACD3, KIAA1671, JPH1, MAP1S, DDOST, PPP1R10, TCOF1, AKAP12, ABI2, FTSJ3, SUB1, TSLIG2, VPS50, ITGB4, ESYT1, HCFC1, RBM23, FIP1L1, NUP153, KPNA4, ANKS1A, ANKRD11, SON, TOPORS, AFDN, SCML2, SVIL, FAM91A1, TASOR, THEM4, RBM10, ABI1, STAU1, NUP85, XRCC1, CC2D1A, PA2G4, ZFP36, RACGAP1, PPHLN1, ABLIM1, PHIP, TLE3, RPRD1A, HAPSTR1, PCYT1A, HSP90AB1, HNRNPA0, PGM3, EPPK1, G3BP1, ACLY, DPYSL2, RPL12, EIF4G2, KSR1, XRN2, ANXA1, HNRNPU, DCP1B, CASC3, SZRD1, CIAPIN1, SEC23IP, SMG7, PUM1, DCP1A, SHC1, CTNND1, TAB2, CCT3, ANKRD17, BCL9, FASTKD4, LRRFIP1, INPP5F, PWWP2A, ERGIC3, NOP14, CLTC, PPP1R35, STRN3, ARHGEF16, SYNPO, EI24, BYSL, OSBPL8, PML, ALKBH5, CCDC6, ZC3H4, HMGA1, CHAF1B, MEAF6, ARID1A, NUMBL, MTCL1, HDAC2, PKP2, CAST, ARK2N, RSF1, PARG, TBC1D9B, PRPF40A, VAPA, CHMP2B, KDM1A, SAP30BP, MECP2, PATL1, ARHGEF11, HNRNPUL2, PHC3, VIPAS39, RBM5, RSBN1L, GPATCH8, PABIR2, CDC23, PCM1, RPL4, ZC3HAV1, KAT8, CCDC86, SAMHD1, LMNB1, KIAA1143, LARP4B, PTK2, IWS1
Column: mmc3.xlsx-4_Fig_3D_3E_and_3F-Gene_names
Caption: Supplemental Table S3

Genes (440): HSP90AA1, GPATCH8, GNL1, NCBP3, DYNC1LI1, RPUSD2, CLPX, ZC3HAV1, BRAF, CAMK2D, C12orf43, MAP4, UNG, PCYT1A, BCLAF1, NRDC, RPL13, BCL9L, PLEC, KIAA0930, PHKA2, SPAG9, KDM1A, TRIM25, FTSJ1, TFPT, MIDEAS, MARK2, SMARCA2, LMNB1, BRD2, PARP1, CCDC6, SRF, SRSF9, TOP2A, PPP2R5A, CCT3, R3HDM1, ZNF687, VIRMA, KIAA1143, YTHDC1, ZDHHC5, SRRM2, FOXK2, PBRM1, TNIK, GTF2F1, BRD1, NUP107, ZNF185, YAP1, SRRM1, WDR26, RPS4X, NECTIN1, RAP1GAP2, SF1, LARP1, DVL3, PWWP2A, BICRA, MCM9, MISP, RERE, NOL3, H1-4, TJP1, PTK2, SOX9, DYRK1A, MORC2, SP100, NUP214, PGRMC1, RPL22L1, THUMPD1, CHD2, USP8, SPECC1, SAMHD1, RETREG2, DHX16, TLE3, NSRP1, TANC2, DENND4C, PGAM1, CDC23, TOPORS, MPRIP, ZC3HC1, RPL12, ZNF316, ENOX2, VIPAS39, ZC3H4, MYO1C, ATXN2L, PRKAR2A, CDK11B, PPFIA1, SCAF8, NUMBL, SOS1, SP6, NOP14, DDX3X, DDX47, PXN, VDAC2, RAVER1, NCOR2, CTTN, EML4, EIF4ENIF1, ACLY, PACS1, DNTTIP2, TIMELESS, SUB1, SGPP1, ZBTB21, TSC2, TOP1, CNOT12, ABLIM1, PTDSS2, TCOF1, REPS1, NCKIPSD, RBM6, CBL, EIF3C, GIGYF2, AKAP8, GBF1, OSBPL3, RSF1, EIF4G1, KIF23, KPNA4, TUBA1B, HSP90AB1, DUSP9, SEPTIN9, CD44, EIF4G2, PHF6, CTIF, SYAP1, RTN3, STRN3, TRIM24, HIRIP3, RPL18A, SACK1F, CC2D1A, SCAP, ZBTB7A, MAP1A, GAPVD1, G3BP2, MAPT, SACK1H, BICD2, PALLD, MARCKS, NUP98, PNKP, POLR1G, HUWE1, SPIRE1, CFAP97, EIF2A, BAG3, GOLGA4, TRIO, SCML2, RANBP3, NSUN2, MATR3, PRP4K, BAZ1A, TJP3, ARHGAP12, PABIR2, NIPBL, IRF2BP2, IWS1, EPS8, ZRANB2, POGZ, PDHA1, CLIP2, CAMSAP1, TP53BP1, PPP1R12A, MGA, USP10, ATN1, SRSF2, STK26, RPS29, MOV10, SYMPK, SSH3, SLC4A1AP, TUBB2B, EPHA2, RNF123, RSBN1L, NEK9, WRAP53, ARHGEF11, R3HDM2, ARFGEF2, PKP4, SLC4A2, TGOLN2, EMD, TRIM28, GFPT1, DTX3L, LSM14A, SPINDOC, RAPH1, ARHGAP29, BAZ1B, RBM14, NELFE, PHRF1, RBM15, MICAL1, UBR4, SH2D3A, PHF3, SKA3, PLA2G4A, ATP5F1A, PACSIN3, EIF4EBP1, RAMAC, CTNND1, LIG1, RSL1D1, ARFGAP2, KLC4, STUB1, FNBP1L, TJAP1, MAPK1, SART1, SLC16A1, PRRC2A, NUP58, EIF4A3, NUCKS1, PTPN23, EIF5B, PDS5A, RANBP2, TPD52, CERT1, PTTG2, AKAP1, HMGCS1, SCD, SGTA, ARHGEF2, C1orf226, G3BP1, TBC1D10B, CEP131, EIF3B, EBAG9, FOXK1, YBX3, LIMA1, PI4K2A, CHAMP1, DPYSL2, TJP2, PGRMC2, SRSF11, PDS5B, HMGA1, DDOST, RNF169, SNRNP70, KMT2D, LASP1, RBMX, KANK2, THRAP3, FYCO1, PSMD1, UBA1, LRWD1, CPSF7, PFKFB3, PDLIM2, LSR, ARGLU1, CHD4, PDXDC1, ANKS1A, RBM23, PGM3, NHERF1, FXR2, PCM1, CCDC86, TMPO, CEP170B, AKT1S1, IRS1, CPOX, ESYT1, CLSPN, POLD3, ZC3H14, CDK1, CTU2, NPM1, PPFIBP1, AHNAK, INTS3, HNRNPM, OGFR, AATF, PER1, PARG, ZFP36, LAMTOR1, KLHL22, ABCF1, IRF2BPL, HID1, MCMBP, TK1, PRPF40A, INPP5F, ACIN1, SMARCC2, ITPRID2, TSEN2, PAK2, CTTNBP2NL, PUM2, HSPD1, NHSL3, FIP1L1, SON, HNRNPR, SMARCA4, HSF1, PANK2, RRM2, PHIP, NFATC2IP, JPH1, STMN1, ANXA1, RBM12B, MTA1, HS1BP3, FCHO2, KIF5B, PTMS, PPIG, ATG9A, RAB11FIP1, IGF2BP2, VDAC3, ZC3H13, SEPTIN2, RBM25, TSLIG2, SH3BP1, ARHGAP8, INPPL1, LMNA, LRRFIP1, BAG6, MSH6, DENR, WDHD1, ITSN2, VRK1, CEP43, NUP153, KANSL1, ADD1, PRCC, EPPK1, SACK1G, WAC, JPT1, ARID4B, EPS15L1, HTATSF1, STK3, PRKAR1A, TTC4, HSPB1, TASOR2, SEC23IP, PDPK1, BRF2, MECP2, SZRD1, ERRFI1, MYH14, ANKRD11, ADNP, AKT1, TPR, RALGAPA1, RBM10, RBM5, OSBP, RHBDF2, PARVA, ZNF638, MKI67, HSPH1, SRSF1, EDC4, TPI1, PTPN1, PSMD11, ZMYM3, EIF2S2, SF3A1, MED13L, PSME2, FNBP4, AKAP12
Column: mmc3.xlsx-6_Fig_3H-Gene_name
Caption: Supplemental Table S3

Genes (2475): CAV2, CSNK2B, PGK1, THOC1, PPAN, TMEM115, DOT1L, GPI, TRAM1, TAF12, NUP50, MAPT, SMC4, ANAPC4, STK4, LYN, MAGEB2, TMF1, DNAJC1, ARHGAP8, SPATA33, TOP1, CUEDC2, NQO1, TNS4, PSMD1, PDLIM7, DNMT1, NUP107, SIRT6, NBN, CRK, GATAD2B, ACAT1, MTA2, RPRD1B, NOC2L, FOXK1, HABP4, LARP7, MTMR4, ERC1, HID1, SURF6, MEF2D, GSK3B, TRIP11, PDE12, YBX1, PBDC1, ATXN2L, CLN3, ARHGEF1, TOMM70, CYFIP1, PDLIM2, MTNAP1, CARMIL1, TRIOBP, PLEKHA6, OTUD5, OSBPL5, IGSF3, WDR70, RPL34, ZNF280C, SEMA4B, NOP2, MTCL1, SSRP1, ETV3, RFX1, COX6C, COASY, ALDOA, SCD, RBM15, PIKFYVE, NUP98, RBM14, POLR1F, KRR1, DOCK1, ZC3H14, SUPT5H, CLASRP, ELF1, HSF1, PTMA, GATAD2A, USP42, EEF1AKMT1, ATP2B1, TMEM201, RAB10, TBC1D10B, SCAF4, ZC3H8, CD2AP, PRRC2B, SMAD3, CARMIL2, TNS3, PGM2, CLPTM1, ATP13A1, TACC3, PATL1, BCL9L, TTLL12, PDCD4, ITSN2, RING1, RPL12, COPB2, PACS1, PHLDB2, RPL26, RELCH, ZNF579, WDHD1, MSL2, SKA3, SRRM1, CNOT12, RBM17, DKC1, UTP18, FRMD8, NFIA, TACC2, PPP1R9B, NKTR, PUM1, ERRFI1, ACSF3, PLEC, SPRY4, EHD2, DIAPH1, YY1, HEXIM2, EMSY, SAP30, KCTD5, MIS18BP1, BRD8, EBNA1BP2, NUP62, PAPOLG, TRMT2A, EPHB2, ZFYVE19, HS1BP3, PPP1R14B, FYCO1, DCTN2, EHD4, SACK1F, USP39, BRAP, PDCD6, ADD1, ZMYM4, FAM171A2, DCUN1D5, BAZ1A, CAPN2, UTP20, PSMD2, PPME1, WDR55, KMT2A, SYMPK, NOP14, RPL35, MAP3K2, PRKCI, RASAL2, PHF6, BTF3, MAVS, CEP43, TPI1, TLN1, DOCK7, PCNX3, USP10, PUM2, USP8, PHGDH, ABI1, MARVELD2, AGAP3, NPM3, NIBAN2, ATAD3A, MAP3K20, STK11, RERE, TMCC1, FAM169A, KDM2A, CDC27, WDR33, EXOSC10, RBMX, PELP1, ASH2L, HYOU1, RETREG3, PSIP1, TUBB3, PPP6R1, FAM120A, GTF3C4, RBM27, DCAF15, UBE2J1, MTMR3, ABL1, SAPCD2, PRDX3, RLIM, LMNB1, MNAT1, APRT, MCM3AP, EPS8L1, PHC3, TRIM11, TERF1, ARRDC1, TFPT, HSP90AB1, RICTOR, PCBP2, RRP1, PAK1, SUPT16H, POLA1, SH3GL1, PRKAR1A, BRIX1, RC3H1, PRRC2C, MLF2, IRS2, GRPEL1, IMMT, DCK, TNRC6B, IST1, PDP1, CCDC97, ACTB, NEK9, RPL31, SELENON, DNM2, PGM1, PAXX, BIN1, MAP1A, CPA2, DGLUCY, KPNA6, FAM161B, GORASP2, PLSCR3, RPS5, SP110, CHEK1, SUGT1, PPP4R2, RPS3, GIT1, PPFIBP1, ETFB, RPS23, FYTTD1, KRT18, MED8, MRPS28, MFAP1, HASPIN, NOL8, SDF4, NSFL1C, RPL18A, JUP, CTIF, FHIP1B, LRBA, EIF2A, RYBP, TAB1, RAF1, KDM3B, DSN1, FAM114A2, RPL3, SIN3A, PPP1R13L, DYNC1LI1, NHSL3, GTPBP1, YWHAZ, BAG6, DLG5, LRCH3, MCM9, RPL29, MMACHC, SLC7A5, FBXW9, KDM1B, CHTF18, CAMSAP2, HMGB2, CTU2, NCBP2, IKBKG, RIOK1, MTFR1L, MEX3C, EMD, GOLGA4, BET1L, VDAC3, HMGA1, PRKAR2B, SLC38A1, MKNK2, OCIAD1, ERAL1, USP6NL, CDHR5, SNX1, VPS4B, EHMT2, SUGP1, PRKAR2A, ASAP1, PSMD3, MEX3D, PKP4, SFSWAP, RPL32, RNF123, FOXK2, RNF31, ATAD2, TRIP6, SLC35H1, HARS2, PXN, ALS2, SPEG, FLVCR1, TXLNA, ARHGEF5, FAM53C, SLC12A4, PCBP1, LSR, NUP205, MAPK3, MIA3, CDK1, CLDN7, HNRNPLL, LSG1, RPP38, DHX57, NELFE, TTC4, CLTA, PRPSAP1, LIG3, CBY1, CLTC, RAI1, MCRS1, ZNF148, CTNND1, PARG, MYOF, NEK4, PPWD1, ACTL6A, WNK1, ICAM1, ANXA1, PEBP1, ABL2, ATG3, ZYX, PHACTR2, CCDC43, MAP3K21, GSR, CBARP, CHMP2B, DHX9, ATRIP, ATG4D, RPL14, GSE1, NKAP, USP9X, GRK2, SUPT7L, RRM2, FBXL19, ASXL1, KPNA1, PSAT1, ACLY, REXO4, SMARCAD1, MCM6, SPAG9, ZNF318, RBM26, RPS24, JPT1, PAK1IP1, RAD18, CIAPIN1, RIPOR1, AAK1, RPN1, BHLHE40, AKIRIN2, WDR44, YRDC, PNISR, TAOK3, TIAM1, XPO4, PPP2R1A, RSRC2, FAM161A, ATP5F1A, PITPNM1, UBL7, MLLT6, SYNJ2, DOCK6, ERGIC3, TMEM51, CHMP7, PSME3IP1, NCAPD2, POLR1E, PRUNE1, FAM117A, ZNF326, RBM12, EPS15, NONO, NIPBL, JUND, ATG16L1, POLR3B, KIFC1, ZKSCAN1, TMEM230, SART3, SLC16A1, ZFAND5, POLA2, DDOST, SKP2, TOE1, CDC37, RPL27, SQSTM1, NUMA1, ANKS1A, ARVCF, MLXIPL, PES1, BYSL, ALDH18A1, RSBN1L, POU2F1, NOTCH2, IER3, EHBP1, SNRPF, EHD1, RPS3A, STK26, RNF20, FTSJ3, RNPS1, IGF2R, CNKSR1, NCK1, DLG1, ARHGEF16, PACSIN3, HSPH1, LCOR, PMM2, CTBP2, MTDH, HMGA2, PSMD11, PAICS, GRB10, DDX56, TJAP1, TOMM34, HIGD2A, MIDEAS, SET, GCN1, FTSJ1, NGDN, FNBP1, PPP1CC, PALD1, NCAPG, S100A11, CD2BP2, MAP2K3, MBD1, UQCRH, VARS1, DAP, GBE1, EIF4H, ARGLU1, OGA, QRICH1, UBR4, ARFIP1, APEH, FBXL20, CANX, VPS51, DENR, MED24, NADK, EIF5B, NFKB1, GYS1, ERF, RPUSD3, TRIM47, MAD1L1, INCENP, DAAM1, SEC22B, ADNP, CHCHD3, SZRD1, SCAF8, IMPDH2, RPL22L1, RPS16, ATG9A, CARS1, ATP6V0A1, FAM234A, RPL11, ELAVL1, TELO2, SRSF7, C19orf47, DMAP1, RTN3, PIAS1, KCTD15, ILRUN, CFL1, AATF, PRDX1, SAC3D1, RB1, TCOF1, BCL2L12, RFC4, EPN3, KGD4, LRRC1, GAPDH, AIMP2, BRD1, MRPS31, NGRN, PDIA6, RPL4, PRMT1, CCDC124, CWF19L1, MRPL3, POLR3E, ZRANB2, PPP1R8, RECQL4, STX18, RRP36, SETD1A, RABGGTB, KIF18A, SRP14, DOCK5, RND1, LAD1, PGM3, MICAL3, SMARCA4, PABIR2, UBE2E3, DDX17, SIPA1, ABCF1, MYSM1, PTPN2, SYNE2, ACIN1, PKN3, SAP130, ID2, MRPS5, KTN1, SGPL1, KCTD3, CCNL1, ZBTB7A, DSG2, ANLN, CGN, YTHDC1, NOL3, CDC42EP1, DDX41, CDR2L, ZNF609, NOP56, MAP1B, ACSL5, STRN, CEBPB, ARHGAP35, BRAF, BAIAP2, PGRMC2, CAPRIN1, SLC26A6, SARNP, PRR11, BMS1, RRP7A, NOB1, CLMN, TLE3, PRPF40B, HMGCS1, RFC5, PYGO2, GAPVD1, NT5C2, HEATR6, PTOV1, PDIA4, MED19, CPSF1, AP3D1, HSPB1, RAD21, PAK2, ASCC3, HNRNPA2B1, THOP1, RPL37A, ILKAP, ZC3H7A, TNRC18, CLINT1, TJP1, THOC5, WDR26, UNK, GNL2, BUB1, HMGB1, UFD1, SEC24C, EIF4EBP1, ZZZ3, EML3, MIER1, ULK1, ATP1B3, RBM8A, ARID3A, NFATC1, NUDC, XPO6, HNRNPC, SUMO1, NUP214, NUP133, EDC3, SPECC1, EEF2, WIPF2, ANXA11, LMNA, DYNC1H1, NTSR1, WDR48, PPP2R5D, NFIC, FNDC3B, ANKRD28, USP15, PER1, DCAF1, BRD3, CCAR2, UBE4B, ARHGEF11, RPL35A, CDCA2, MISP, PMM1, ZFP36L2, LUZP1, ACOT9, STK10, PLEKHN1, IGF2BP2, NAV1, MRPL40, PCGF6, PWP1, RNF113A, DAXX, NAP1L1, DDX24, REEP3, DNAJC8, KDM1A, VPS50, ANAPC1, UQCR10, DDX39A, ABLIM1, TCP1, SRFBP1, MEAF6, EBAG9, RCN1, NAB2, PIEZO1, TRIP12, HNRNPA3, RPL10A, DHX29, RNF169, IRF2BP1, RACK1, ZZEF1, L3MBTL3, SIPA1L1, PRP4K, SRSF11, EIF3A, CAMK2D, NIBAN1, CNBP, MYC, ATP5PO, AAGAB, PDIA3, USO1, TXNDC5, LBR, ACACA, GIGYF2, POGZ, ZFC3H1, PGRMC1, SH3RF1, IQUB, DGCR8, USP16, CCDC167, SAMD1, EFNB2, EPN2, OGFR, CCDC6, FNBP1L, KIAA0930, USP11, ATP5F1B, TOP2B, MYH14, GON4L, EXOC1, TP53I11, ZNF768, INTS3, ASNS, TERF2IP, RPGR, KIF23, HMG20A, TRMT1, NCAPH, SLBP, PKN1, ALKBH5, SP100, EIF3K, PPFIA1, SEC31A, PRKCD, PBK, HSP90B1, PROSER2, NELFA, ATP1A1, SYAP1, ZMYM3, ABHD14B, MVD, ZNF280D, LIMK2, HSD17B4, PURA, TGS1, UTP4, CHD2, ZNF598, KIF5B, ORC2, EI24, SUDS3, RPS6KA4, YARS1, PUS7, YEATS2, GTF3C1, PNPLA2, SOCS6, GPALPP1, PAPOLA, CAMK2G, CASC3, COPA, MYO1C, CTNNBL1, CDK13, LRRFIP1, SORT1, ARCN1, LIG1, PRPSAP2, MPHOSPH8, DNM1L, RAVER1, CLIP1, NDUFA12, DHCR7, SPAST, KMT2D, CKAP2, APC, RRP12, YES1, TANK, SNX2, SPTY2D1, CLK3, ARHGAP12, LRIF1, BPTF, ESYT2, DOP1B, CDCP1, PA2G4, MYRF, KNOP1, KLC1, MTHFD1L, SSX2IP, PANK1, TKT, RBM33, KPNA2, AHCTF1, CLPP, NOL9, RBIS, SETX, HAT1, UQCRC1, SSR1, RRP9, RACGAP1, FILIP1L, NSUN2, LUC7L3, SHPK, WTAP, MRPS34, MED9, SMARCE1, ARHGEF7, EIF4EBP2, AGFG1, MINK1, PPP4R3A, CENPC, PGAM1, ARHGAP17, H1-2, THRAP3, PPP1CB, POLR1G, MECP2, OSBPL8, LENG1, RFFL, NMNAT1, HP1BP3, DBNL, AURKAIP1, RREB1, STAU1, PAGR1, RRS1, TJP2, PRIMPOL, HNRNPM, KSR1, PRPF6, PUF60, PWP2, WRAP53, STK11IP, DPH1, EAF1, TSR1, PHF23, SACK1D, AFDN, CTTNBP2, TMEM131, SF3A2, TASOR2, NUF2, DENND5B, FAT1, LRRC59, MAST2, AKAP11, MREG, SRSF3, MAP7D3, CTNNB1, FARP2, CDC42BPG, TMCO1, URI1, EIF3D, TPT1, SH3KBP1, RPL19, CENPA, FEN1, CLDN12, RBM5, SLC4A7, CDC16, MCM7, MGA, PRKRA, CERT1, DIP2C, NR2F6, WDR62, FBXO4, ATIC, TMOD3, TEAD3, YBX3, GPKOW, SNRNP200, GOLGA5, AFF1, TCF12, HYPK, ZNF687, BRAT1, SERPINH1, EP400, ZC2HC1A, ZNHIT2, UTP3, CCNL2, ADARB1, RAN, CASKIN2, SYNRG, NBEAL2, MAPK1IP1L, IRF2BP2, PSME2, ZNF639, PRAG1, EMG1, GPATCH1, CDYL, TARBP2, LRRC47, EPHA1, RPL15, NEDD4, GTF2I, SLC44A2, ERI1, PSMG3, SLC38A2, POLR2B, PRR3, DNAJC2, NUSAP1, HSPA9, KPNA4, NOLC1, POLDIP3, CDC37L1, ITPR3, RHBDF2, CRTC2, SCAMP3, DNMBP, CDK11B, NAA50, MORC2, S100A16, C1QBP, U2SURP, SMNDC1, HNRNPK, TRAF2, NR1D1, SSBP3, RPAP1, PRPF19, SHROOM3, PPP1CA, CLIP2, FBRSL1, CDC6, MDC1, SCAF1, AEBP2, EPHA2, MBP, P4HB, ARHGAP29, RALY, TACC1, EHBP1L1, ZFP91, CDK18, GSS, INF2, SPATS2L, ARMCX3, ZNF638, SLC25A11, STRN3, NDRG1, FAM168B, R3HDM2, GNG12, FHOD1, ESYT1, TUSC2, COX6A1, MRTFB, USP13, ELF4, RPL38, ARHGEF26, RABL6, ASCC2, CPSF7, BAHD1, MFF, PSMA3, MON1A, MRPL10, TRIP10, NOP16, SVIL, RPRD1A, KLC4, CROCC, RPL28, PFAS, CCNT1, EPS8, PASK, SMAD2, CDT1, RNF4, SGPP1, STK3, ARAP1, NCOA5, EIF2AK4, ARID1A, SNU13, INO80B, ACOX1, APBB2, SFXN3, TBC1D10A, POP1, STRIP1, XRN2, FLNB, TCF3, RPS6KA1, SYNPO, MYO9B, CAVIN3, HAPSTR1, CDC25C, DBF4, ARPP19, RHBDD1, NOP58, SUB1, JMJD1C, MRPL15, PRKAA1, MLPH, FKBP15, GEMIN5, MARCKS, OSBP, RPS28, NAA10, SLTM, MELK, KDM2B, UBTF, SRPK1, EEF1D, DDX39B, YIF1B, PRKAB1, SRPK2, IPO7, MRPL19, DDX46, SMTN, APIP, RAD23B, PDLIM5, PWWP2A, RBM25, TFG, USP14, UHRF1, HECTD1, SND1, ZDHHC5, FAM76B, HNRNPUL2, PGM2L1, AHNAK, TONSL, ARHGEF18, BUD13, CCDC77, NCBP1, SNRNP40, RBM10, MTSS2, LARP4B, UNG, FAAP100, MBOAT7, NECTIN1, STRN4, EPB41L2, GPRC5A, REEP4, MED13L, KPNB1, RIN1, CC2D1A, PRPF38A, TSEN2, OFD1, CNOT2, RANBP1, LARP4, IDH3A, ADD3, MRPS18A, RAB11FIP5, STUB1, SRC, USP7, CD93, ARHGAP21, CHERP, SDE2, SNW1, SP6, HADHA, SMN1, CAMSAP3, ADAM10, SRRT, MYCBP2, WDR77, ZNF185, VDAC2, RILPL1, RNF214, ANKHD1, SH3PXD2B, NELFB, CBX1, ARFGAP2, DNAJC21, CD44, GBF1, SRSF10, TERF2, SNX3, GMPS, PAFAH1B2, EZR, MTBP, TSG101, CXADR, MTX1, RAP1GAP, FERMT2, UBAP2L, RDH13, POLR2A, MTHFD2, IFT38, PPP6R3, CPSF6, CLMB, RARS1, PDXDC1, ITGB4, FLYWCH2, YAP1, RPRD2, CCNY, RUFY2, MPP1, SMARCA2, TMEM181, PLCB3, SUPT6H, GPSM1, PHRF1, RBM28, AP3S1, HSPA14, GTF3C3, CDC40, PURB, CYB5B, BSG, SH2D3A, COIL, NHSL1, PATZ1, DLAT, TMX1, PRPF38B, SF3A1, GGA2, TASOR, MCM5, MIEF1, RPS11, PINX1, GGA3, WAPL, KIF1C, MCM3, DVL3, ARHGAP26, EFTUD2, RPL7L1, LPIN2, PSME3, ECPAS, NDUFS3, C11orf98, SF3B3, BCL9, MAP1S, DTD1, PHF2, H4C1, PFKP, GIPC1, ZNF446, MPST, G3BP1, PXYLP1, RPS6, SLCO4A1, PRKCA, PRKAR1B, MCMBP, NF2, ABCF3, GPN1, GTPBP4, SMARCC1, LARP1, PPP2R5E, NRDC, EIF3J, TOPORS, SSR3, INTS12, LRPPRC, AP1S1, FAM53B, SP2, MAP2K2, ZC3H15, EPS15L1, CCNH, LSM14A, SGTA, LIN52, ESS2, RLF, WDR75, RPL6, MYO5A, UBAC1, DPYSL2, LIMA1, PRKDC, ZFR, TTC7A, CDC25B, ORC6, CCNK, PPP1R12C, PCSK1, TOP2A, FARS2, CHD1L, CAND1, BRCA1, RAPH1, MRPS23, H1-10, TDRD3, PRPF3, TGOLN2, ZMYND8, PTBP1, SSB, CLCN7, ABO, SLC20A1, CNOT4, SDCBP, RRAGC, VIPAS39, POM121, MTCL2, PTPN23, PCDH1, EML4, PCIF1, MOCS2, VDAC1, RPL23A, CTU1, MIA2, CEP55, EPRS1, PAWR, PKP3, HNRNPA1, RPP30, PRKCQ, G3BP2, SPECC1L, RPS15, SEC16A, RBM39, NOP53, NUP153, STX6, NRBP1, REPIN1, POLDIP2, ARHGEF10, PSMA5, MSL1, SIRT5, CFAP97, CLEC20A, OSBP2, EIF4G2, LYSMD2, MSANTD4, KLC2, CBX6, GNL3, EIF2S2, INTS10, DENND4C, AKAP12, PI4K2A, INPP5F, EXOSC9, DCLRE1C, GADD45GIP1, JUNB, CHORDC1, PSMC2, ZNHIT6, HDGF, RNH1, CYC1, SLC12A7, DOK1, RANBP2, RBBP4, OXSR1, OTUB1, SART1, NUP155, KAT7, RAPGEF6, PCYT1A, CNOT3, ILK, WBP11, ELAC2, ZC3H18, TUFM, PHIP, RCOR1, CSTF3, BCR, SAV1, DDB2, IQSEC1, FLII, ERBB2, TMX2, MPZL1, FOXJ2, MOB1A, DIP2A, TMEM87A, SPAG7, AMPD2, PTPN11, PKM, SMPD4, NDUFS5, FXR2, RMDN3, PRCC, SLC25A5, MXRA7, SASH1, PHACTR4, MMGT1, SLK, NFKBIL1, AKAP8, TP53BP1, MAPKAPK3, RIF1, CTNNA1, DCAF10, NCOR2, MBD3, MTMR1, PFDN4, AGAP2, WIZ, THOC2, LMNB2, AJUBA, CHLSN, C1orf226, SAMD4B, TRAP1, RRAS2, WAC, RPL21, EGFR, BAG3, POLE4, MKI67, TOR1AIP1, LRRFIP2, CRTC3, ACSL3, EPN1, RPL24, AAAS, FANCD2, STOML2, GPS1, ACSS2, SCAF11, SH2D4A, PPP1R10, RPS26, ATRX, MYCBP, KIF13B, PPP4R3B, ZNF316, DUSP9, RBM12B, TRA2A, PPIG, FASN, ZNF513, TOM1, TATDN2, PRKD2, INPPL1, BCLAF1, NDUFS1, LETM1, TBC1D1, DDX5, MCRIP1, BAP1, COG6, DDX42, AMFR, CLNS1A, ENO1, ADSL, BRD2, SOS1, TGFB1I1, REPS1, PTDSS1, DDX27, PANK2, FNBP4, TIMELESS, GCLM, PAK4, ARFGAP1, SAFB, TOM1L1, SURF2, ERBIN, ERCC5, RBBP6, TRIM25, PHF8, MRPL14, NOSIP, TRIM24, PHF3, COG4, KIF4A, PHETA1, EDF1, METTL3, ZNF740, VPS26A, GULP1, TRAFD1, SAMHD1, FRMD6, MRPS18B, SRCAP, KIF20A, CDC5L, SH3BP1, DCAF16, DIS3L2, PBRM1, ATAD1, HSPA8, SAP30BP, ZCRB1, MPHOSPH10, RPL13, SNX12, ZBTB21, ATP5MF, XRCC5, CRYBG3, ROCK2, HNRNPD, CBX4, SERBP1, PI4KB, POLR3D, RABEP1, SMARCC2, TCF25, MYPOP, UTP14A, PDS5A, PRDX5, WDR3, DDX10, HIRIP3, SCYL1, CDH3, VIRMA, PPHLN1, FOSL1, PSPC1, MAPK14, PTPN12, EIF3E, HADHB, NFATC2IP, RPS13, CDC42EP4, CEP170B, AKAP17A, DDX1, MOCS3, MT-ATP8, ZNF574, SRSF2, NEMF, FKBP5, FAU, PLXNB2, SLC9A1, CSTF2, PTPRA, MARF1, CASP7, ARID4B, GPBP1L1, LAMTOR1, MAP7, STT3A, RPLP2, BNIP2, WDR46, HJURP, RPS10, CLIC1, RFC1, ARHGAP18, DDX3X, FBL, SIPA1L3, KIF21A, BACC1, RIOK2, MTOR, SCML2, MYH10, BAIAP2L1, LIN9, NUP210, VAPA, COX6B1, NMT1, RNF8, C1orf35, ENPP4, SLC39A3, RPL8, RFC2, CHAF1B, UNC45A, SEC23IP, RPN2, SUN2, ARAP3, AGPS, ALG8, LDHA, TGIF1, FUBP3, PPID, DDX47, DIP2B, KPNA3, RPS6KB1, CCT2, JCAD, ITPRID2, PARN, PSMD12, PDCD6IP, MCAT, FAF2, WASF2, TGFBR1, ABI2, EEF1G, SRRM2, SNAPIN, SAAL1, LSM14B, LDHB, JPH1, WDR20, HERC2, CLUH, GAB2, STAG2, RPS29, ARHGAP1, NMD3, CDC42BPA, TPD52, VCPIP1, RPS14, TRMT10C, NTHL1, TOMM22, ZC3H4, PALLD, PRMT3, NFAT5, ARHGEF17, ZC3HAV1, CEP170, PUS1, SNRPD2, DDX51, EPB41, R3HDM1, GPATCH8, DNAAF5, MARK2, RPUSD2, RPS15A, HUWE1, HMGN1, SIK3, ST13, TAOK2, DCP1A, DNAJA1, STAT1, ZNF142, VCL, C12orf43, AKT1S1, SACK1B, ARHGAP32, TLR6, MTIF2, AP2M1, TCEA1, DST, BOP1, KHSRP, GTF2F1, CFL2, SNIP1, AFF4, DARS1, HOOK2, SHKBP1, AHSA1, C1orf52, EZH2, MEA1, NSRP1, SKIC2, DNAJB4, ARHGEF2, BRPF3, TFRC, ANAPC2, MTX3, TUBB6, ARL6IP4, PABPN1, KLC3, PRICKLE3, JMY, AFG3L2, NAA15, RPL5, DENND1A, DNAJC5, MAP7D1, NUP93, MPHOSPH6, TET2, CHD4, MIOS, SLC2A1, HNRNPF, ANP32B, FAM114A1, NDRG2, PFKL, SUZ12, RPS9, MAP3K6, XPO1, CARHSP1, ARHGAP5, EIF3L, STIM2, RPS19, SPINDOC, NCAPH2, LTV1, MYBBP1A, SDAD1, MBNL1, TBC1D4, R3HCC1, SACK1H, ATN1, RPS6KA3, CLSPN, WRNIP1, CEP131, SLC4A2, PALM2AKAP2, DBN1, ADAM17, DDX55, PIP4P1, PNN, FLNA, ANXA2, FOXO3, CDK10, XRCC6, BCL7B, UBE2T, RPS17, TPX2, CNTROB, ATR, FAM117B, RAD23A, CAAP1, PDLIM1, KAT6A, CDK16, DNAJB1, XRCC1, NFKB2, PPP1R12A, PPIL4, CLASP2, TMUB1, AP1AR, NRF1, NFYA, ANKRD39, SRF, CCDC59, IPO5, NUP188, MTHFD1, SLC3A2, LEO1, ETV6, HACD3, MIGA2, RAB11FIP1, MAX, CDCA3, RPS27, PARP4, SKI, FLNC, HDGFL2, THUMPD1, ASPM, STAT3, CFDP1, PTDSS2, DNAJB6, TBC1D30, CTTN, EIF2AK2, KIFBP, PRR14, SETDB1, MOB1B, GEMIN7, SRSF1, PHF12, LMO7, CLASP1, ISYNA1, CTR9, MED12, PARD6G, SYK, PCM1, CYBA, SH3BP5L, AKT1, PDZD8, SPATC1, ARHGDIA, RAC2, BUD23, METAP2, ZBTB10, NUCLEOLIN, CHD7, MED26, USP5, FASTKD4, POLD3, BRF2, NCAPD3, GNPAT, ELP1, RNF139, RPS18, PRKCZ, PLRG1, DIDO1, DDX54, HMOX1, IRF3, SACK1G, MTPAP, PCK2, NCKIPSD, NEDD4L, CCDC88C, CAPN11, ELL, BOD1L1, EPB41L1, RPS20, VPS35, VAC14, BABAM1, ALYREF, NAF1, PEA15, LRWD1, WARS1, IWS1, SLIRP, FSAF1, TRIR, MAPK1, HSPD1, OSBPL3, EIF3B, TFIP11, ZCCHC8, PRDX6, HNRNPH1, NCBP3, PATJ, SHB, ATP6V0A2, NUP160, FOXC1, RBM4, TRUB1, SF3B2, HSP90AA1, NCOA3, ATF7IP, RECQL5, TOX4, UBA1, ATXN10, DNTTIP2, PYGL, BRD4, SSH1, NUP88, PHKA2, USP40, CHMP3, PNKP, ICE1, FBXO46, USP24, TSC2, VRK1, TBC1D15, CDK7, ILF3, LATS1, GANAB, MRPL33, FZD6, SORBS3, AKAP1, HNRNPUL1, STAU2, RALBP1, ERICH1, TTF1, MAP4K4, BRSK2, TCF20, SLC25A3, HELZ, MSANTD3, CIC, DSP, RPS21, LZTS2, ZNF358, DEK, LLGL2, RAMAC, PDAP1, TUBB, CCT7, CCNYL1, GPRASP2, ZW10, FAM234B, TBL3, MAL2, TPD52L1, AXIN1, STK24, RALGAPA1, HTATSF1, PRRC2A, HPS6, NHERF2, HOMEZ, ASH1L, DDX21, TNK1, TPR, STXBP5, CDR2, KIDINS220, STT3B, SMARCA5, STRAP, KAT8, LIMCH1, OGT, PPA2, TJP3, OCLN, VPS28, RBM34, UBR5, CTPS1, EIF4G3, COLGALT1, MMP15, RPL23, CDCA5, ERCC6L, H1-0, CAMKK1, VASH2, GRWD1, CDK11A, MSX2, ROCK1, RSL1D1, SRSF9, PLA2G4A, ZC3H13, ATXN2, TRA2B, PTS, NASP, LASP1, SNRNP70, YJU2, CHAMP1, ESRP1, RANBP3, AP3B1, MAT2B, ANKRD11, EIF3G, RPL17, RBM23, PRR5, IPO9, CKB, TNRC6C, TAOK1, KIF1B, C8orf33, HK1, GIGYF1, PRPF40A, RER1, SMC5, KLHDC4, CDK12, BRICD5, PABIR1, UBA6, TBC1D25, SNAP23, GDF15, CCT8, ACAP2, HSPA4, RBM15B, CHD8, CCAR1, SENP3, DYNC1LI2, TBC1D9B, IRS1, ZC3HC1, MRPL34, RRBP1, TBC1D22A, PFKFB3, TM7SF3, SPOUT1, LIN54, RCC1, EIF4ENIF1, RPS8, SFPQ, GRB7, KRI1, ACOT7, SBF1, ARFGEF2, DSTN, CAST, KIF13A, SLC16A3, TPD52L2, CPSF2, PFKFB2, MET, SF1, SHC1, IBTK, ARHGAP10, FARP1, MADD, HDAC4, PAXBP1, PBX2, FXR1, RPL30, MEPCE, SLC1A5, HCFC1, TRAF4, CTDSPL2, ANXA5, FNTB, SCRIB, LARP1B, EDC4, STX7, BMP2K, ZNF592, EIF4A3, NUFIP2, NIFK, SUFU, HDAC2, U2AF1, LSM12, RLIG1, CHAF1A, ATP5PD, CAP1, HDLBP, PTK2, SF3B1, RNPEP, MACROH2A1, CTTNBP2NL, SHTN1, KDF1, CKMT1A, NHERF1, BAD, ASF1B, RRP1B, PDE6C, RTKN, MATR3, SNRPA, CPD, PSMD8, HNRNPA0, PRKAB2, PRKCE, CLK1, MDN1, EEF1B2, BCAR1, KHDRBS1, CDC23, BRIP1, PPP1R35, ZNF462, LUC7L2, GNL1, PRIM1, C9orf78, ARMC1, SLX9, USP36, USP47, ATP13A3, TSLIG2, RRP15, AHNAK2, SIRT1, PSMC3, PSMF1, CBX3, DCP1B, RPTOR, MTA1, BAZ1B, B3GAT2, UBE2O, SNTB2, KIAA1143, RPS2, PSMB5, PHLDB1, CPOX, CDH15, NUCKS1, TRIM28, BBX, VPS13D, ZC3H11A, BEND3, SLC35B2, STMN1, MAP4, HDAC1, GRIPAP1, QSER1, API5, RTN4, CETN2, MARCKSL1, RAD9A, DPF2, DFFA, TRIM33, SON, TIMM50, RPL27A, CCDC9, CNNM3, KLF16, SLC5A6, EEF2K, CAMSAP1, MYO6, TAB2, NFRKB, CCDC85C, VRK3, UBAP1, DPM1, PLEKHA3, RANGAP1, SEC61B, UTP25, BRD9, NPM1, ASPSCR1, PLEKHA1, DLGAP4, ARHGEF38, LIMD1, IVNS1ABP, EPS8L2, ZNF629, SSH3, CISD3, MSH6, CDS2, PRIM2, ACBD6, MRE11, SPIRE1, SLC19A1, PML, SP1, ANKRD17, CAPZA1, OTUD4, KANK2, ZNF397, TNIK, PDS5B, FCHO2, MTREX, CUL4A, MTERF3, IARS1, CAV1, MTUS1, KIAA1671, DDX20, ARHGEF12, C19orf33, TP53BP2, N4BP2, BICD2, RSF1, EIF4B, PLEKHH3, HNRNPU, ZBTB48, DOCK9, TRIM56, MED1, MACF1, CDCA7L, ADAM9, FBXO42, NACC1, EIF4E, EIF4G1, MPRIP, ZNF655, NAPRT, TBC1D24, ESF1, NUP35, P3H3, MYH9, PLEKHA5, BCCIP, GFPT1, HEATR3, PARP1, SPEN, COMMD5, SCAMP4, LPCAT4, KANSL1, GTF2IRD1, TOMM40, RPL7, U2AF2, MAP3K4, SRSF5, GPHN, IRF2BPL, SNRPA1, SMG8, MYO18A, CCDC86, CRBN, CLPX, NAP1L4, TEX2, C6orf132, UQCRC2, CBL, GTF3C2, UGDH, SP3, RBM6, RBL1, MRPL16, FIP1L1, METTL16, EIF4A1, PKN2, DHX16, CTDP1, DPYSL3, SLC4A1AP, CAD, BCL7C, MCM4, DNPH1, DTX3L, H1-4, CALU, PYM1, DDA1, TICRR, FBXL2, REST, TRIO, PDPK1, RPSA, NOL7, RPL18, AKAP13, OSBPL11, CSRP1, TFDP1, RETREG2, DHX30, EPPK1, MOV10, CRH, IQGAP1, ADAR, NAT10, MCM2, PTK7, DMAC1, POLR1A, SRSF6, SPTBN1, PLCD3, TTC33, TMPO, CNN3, TK1, ZNF830, TWF1, RPAIN, KAT5, TSNAX, HAUS6, PPP1R18, ZFP36L1, PSMC5, ZNF800, PANX1, PLEKHG3, MAP3K5, TCF7L2, SSBP1, PCNP, NACA, DTX2, PRR12, PHLDA2, CTCF
Column: mmc3.xlsx-7_Phosphoproteome_data_GSK3β-Gene_names
Caption: Supplemental Table S3

Paper: PMC10196724 (part 3 of 4)
